Paper: PMC11831233 (part 12 of 20)
Gene lists read by software from the paper's tables and supplementary files (Rummagene). Names were converted to human gene symbols, whatever the organism studied; row order is not kept.

Column: NIHMS2052781-supplement-6.xlsx-LNCaP_Intron_1742_QI_genes-LNCaP_Intronic_QI_genes
Genes (1732): PCBD2, BID, CCDC24, LUC7L3, ERCC8, CNOT6L, HEXB, TRIM56, SPC24, SETD2, LRRC37B, CCDC59, PHF6, ARHGEF35, ZNF791, SH2B1, YIF1B, ZDHHC9, SUN2, LAMA5, EIF3H, NEK4, ZNF592, APBB1, EXT1, SCAMP1, LCORL, ATG16L2, SLC12A8, MED4, RAP2A, MAP2K5, QDPR, SMAGP, LIG3, SERTAD2, RAB40B, ATAD1, FPGS, CLNS1A, RPA3, GNB5, DDX50, ZNF512, ZNF549, REV1, DUSP4, BTN2A1, EGLN1, ZGRF1, SCD, MITD1, ZNF384, BLZF1, FAM227A, NEK2, AFTPH, SP3, SSBP4, GPR135, STC2, FGD1, BTBD2, CUL7, EPHB4, PODXL, CCDC77, SMCO4, RPS4Y1, SPG11, SIAE, ARHGEF26, ATP1A1, PRR7, TM2D1, MOB3A, CWF19L2, PTPN9, CACNB3, LRRC23, METTL6, GPT2, ZNF616, SNX5, AREL1, ZNF880, RNF215, CBR4, NSA2, ZMYND8, SLC13A3, RRM1, NR2F2, PKD1, NKTR, CREG1, DCPS, ZCRB1, FANCA, GALNT3, KCNK1, ERG28, NSUN4, EIF3C, USP53, UVSSA, GCLC, ADAMTS13, KLHL23, SLC35A3, EXOC1, RAB6B, DDX17, CENPH, XRCC1, TAF1B, NOXA1, EXOG, NF1, NPIPA1, DRC8, DNAJC17, SHARPIN, TXNDC9, TOP1MT, RUMY4, WDR19, CTC1, EXOC4, BTBD9, URB1, PIN4, FKRP, ZNF678, VGLL4, MAPKAPK5, DEK, STK3, MLPH, ARHGAP21, NOTCH2, CLSTN1, GAREM2, SLCO5A1, PPP2R1B, TRIM13, TMEM144, OARD1, IAH1, MZF1, GIT2, IFT122, LRP1, CENPV, GNG7, CREB3L4, ARID3A, LGALS8, MPP3, CHD2, SPECC1, RNF6, UBXN7, KIFC1, VSIG10, RCCD1, RPS20, CCPG1, ZNF558, LMO4, HOXB13, MGST1, KREMEN1, DSEL, CAB39L, P4HA2, PHYH, TBC1D7, CEP89, HMBOX1, KDM7A, BAZ2B, FOXM1, PLEKHO1, SIMC1, MCTS1, BCOR, FTCDNL1, TTC13, DPCD, TLE6, CYTH3, OGT, ISG20, EPB41L4B, FBXO36, FUBP1, MPDZ, CRLF3, HIKESHI, MKS1, GGT7, ATPAF2, AUNIP, AVEN, POLR1D, UBN2, PLEKHA6, RNF157, C10orf88, BUB1, CHRNA5, CLSTN3, C14orf93, MRPL19, KLHL27, TRAPPC2, RASEF, HEBP1, VPS54, ADCY1, EBPL, ERO1A, METTL3, AZI2, VTI1A, SCFD2, INTS4, FNDC3A, RPS24, BCAM, PPP1CC, METTL16, CXADR, SEPTIN11, VPS45, MICAL3, ODR4, SRGAP2, CBS, AHNAK, BIRC2, RNF43, ECPAS, DIAPH2, CIRSR, RABGAP1L, SGSM2, MYO10, ALCAM, TRRAP, PFKFB3, IMPA1, ARHGEF5, ZNF3, ALKBH3, SIAH1, EIF4ENIF1, RLIM, DTD1, CCDC18, GPATCH2, CKAP5, CSNK2A2, GCA, VWA8, LTBR, NIPAL3, SLC66A3, PAAF1, ABI2, KLHL24, MRPL13, RTKN2, TTC39C, SERGEF, TEF, C9orf152, SMIM11, IL1R1, OSTC, PTEN, TMEM41A, SUPT3H, ZYG11B, TWIST1, DUSP22, P4HA1, WDTC1, PRKCSH, ZNF420, B9D1, HPRT1, PCK2, CEP95, TMOD3, CTPS2, NFATC1, ILK, TTK, NCK1, ATM, GGCX, GON4L, SNX6, STX8, HDHD5, KCTD15, LDAF1, SUN1, TAF1D, TCEA3, LUZP2, PHF21A, CA12, RETREG1, DDOST, ARIH1, SERINC2, MORN4, SAXO6, PKM, FGFR1, ACP6, RPS29, SCAPER, DIAPH3, PALLD, TANC2, SECISBP2, ETHE1, TCF25, ERLEC1, TFDP2, CCDC102A, MPHOSPH8, DGLUCY, KRABD5, ALKBH5, RNF169, ANKS3, CENPE, ALS2, CIRBP, OXR1, CALCOCO2, CCDC93, BRD10, MTARC1, EPRS1, STMP1, PTK7, MAP4K2, NLK, CPOX, THOC3, RUFY3, MIB1, RPS12, PMPCB, ZNF33B, TUBE1, FKBP10, PPOX, RAB5A, ACTR3C, ZNF496, FXR1, DDX18, EPHA10, TMEM39A, FAM174B, TRMT2B, TECPR1, LINS1, EXOSC8, PHF2, TMEM209, FBXO32, CFDP1, LMTK3, DTNA, RAD18, ZNF552, AMMECR1L, CLK3, RNF220, TOB2, BACH1, NACA, ASS1, NEDD9, ADD3, EPG5, C17orf75, PTPN14, ZNF277, LAMP2, METTL23, TDRKH, MYNN, HDGF, WDR7, ZNF554, MGMT, NPHP1, ACTR6, SYNJ2, TANGO6, JMJD1C, ABCB7, NUDCD1, PMS1, TRAK2, PKN2, LEMD2, PPARA, KLHL5, RPL30, SLC25A37, ZKSCAN1, EIF2A, RAD54B, ANAPC16, SCML1, PPP2R3B, C12orf75, RPS3, TTC39A, TRIB3, NOA1, KAT7, SRP72, KIAA2013, RTN4, ZNF248, TP53BP1, XRCC2, CADM1, MACROD1, GPR160, DNAJC1, HNRNPUL1, VPS26C, BCAS3, HDIP1, IFI27L1, LAPTM4B, COG6, FNBP4, ZNRF2, ARMCX3, MIS12, RPS7, CASP6, ARL13B, SOCS7, NQO1, UBE2E3, KDF1, PHYKPL, TCF12, KNL1, GET1, EML2, FANCC, DGCR2, AKAP17A, DLGAP5, PLCG1, CASP4, LDHB, GPATCH8, TAPBPL, COQ2, ARFGAP3, PHKA2, RPSA, DDHD2, ATP13A2, CCDC50, FADS3, MNT, ERCC6L2, CCDC34, TRIM38, SH2D4A, PCMTD2, NDEL1, CEBPZOS, SS18L1, MORC2, CKMT1B, ANKH, PHIP, KDM1A, RAD23A, GCDH, ZER1, MAST1, IGF2BP3, RO60, HDHD2, PADI2, ACOT13, ATPSCKMT, ZW10, HARS2, VPS39, MAP3K10, ZNF562, YLPM1, HINT3, SMARCAD1, KDM5B, TRAPPC12, YPEL2, VIPAS39, KIF15, NOTCH3, NRN1, DENND4B, ZNG1B, FADS1, TBC1D8B, TRIM41, CCDC191, NAPB, THUMPD3, DNMT3B, TTC3, PRORP, PPP1R16A, MAPT, RUMY1, WHRN, PJA2, DNASE2, WDHD1, LPIN2, HEXA, PIEZO1, WDR45, MAN2C1, ELAPOR2, MAPKBP1, TRIQK, BCL2L2, CSAD, CDH26, PFKFB4, PLEKHH1, PIGC, MIGA1, POGZ, ZC3H11A, PARK7, CTSH, VPS8, LNPK, TBC1D20, FAM120AOS, NOSTRIN, NIPSNAP1, CHCHD6, RAD51AP1, RBM4, FKBP14, RRM2, IMPACT, FAM221A, KLHL28, TLK1, TULP4, EMSY, MSH6, CDK14, PGM2L1, PRKCI, OAF, ANKIB1, CCNC, STN1, GGA2, AHDC1, PCIF1, CEP57L1, ERBB2, DLG4, ARHGAP11A, TOP2A, SNRNP35, CCNG1, H6PD, ZBTB4, PTPN12, MAP3K13, CETN2, CAMKK2, SERF2, INTS6, MYO9A, DPH5, KIAA1143, SURF1, ASMTL, SLC11A2, NFIX, GCFC2, TCF20, ECD, MRNIP, HSD17B11, RIC1, MTA3, RPS6KB1, COX7A2L, SETD4, ZBTB11, OGA, AHI1, RUFY1, POLD3, CANT1, NUDT6, PHGDH, TRIP10, NQO2, WDFY1, TMEM219, SKIC3, RPL13A, GEMIN8, FOXP1, KIAA1958, WWOX, RALGAPA2, CRBN, LRRC28, STAT5B, TSC1, MCM9, KYAT3, FAM193A, CHD1L, DNAJC24, CCDC57, TLE3, NPEPPS, DALRD3, JADE1, KLK4, HSF4, BNIP2, RMND5B, ZFP90, TPGS2, TM2D3, KLHDC2, NUB1, STX3, ATP5PD, CYFIP1, OSBPL9, ZDHHC17, RPS9, DAZAP2, UBE3D, DEPDC5, PRKAA1, MED6, TMA16, IFT81, SND1, BEX3, KDM3A, NLGN4X, PECR, UFM1, EIF4G3, FARP1, KMT2D, KIF3B, PSME1, TMEM268, LTBP3, TTLL7, ALKBH4, MTERF2, PDCD7, CZIB, THAP6, CDKAL1, LTBP4, RAB7A, ASNS, EHF, CLOCK, PSMG4, SDCBP, EML1, CDC45, RPRD2, NCOA7, WEE1, LRRC37A2, GTF3C3, CDC25C, ALG13, APMAP, USP28, ABITRAM, PCM1, ANKRD10, DERA, ZNF414, POU2F1, KLHDC4, MIDN, ATRX, ZNF615, PDS5A, ZNF197, AGBL5, HOMER1, CETN3, FBXL5, COQ9, NUBPL, PKP2, PRRC2A, ROBO1, IFT22, FAM20B, EXOSC7, FAM13A, PHF20L1, ZNF12, ATF2, THOC5, MLLT6, SDHAF4, MNX1, MBTD1, FIRRM, ZNF787, TMEM123, COPZ1, ZBED5, SHPK, LSM6, ME1, DDAH1, PSEN1, ABL1, CPQ, RBM4B, SESTD1, MYO1C, THOC1, METTL27, PTPN3, ANKRA2, ING4, MCOLN2, ZNF844, UBR2, FBXO11, CCDC91, CTNNAL1, ACAT1, RPL41, ARSG, NFIA, PPA2, NMU, RLF, NPIPA7, NFE2L3, FER, CENPC, ANKRD42, DNAJC22, NEMF, SPICE1, MAN1B1, PHF3, TMEM68, MED21, MRPL24, TBC1D5, TACC2, CAMKK1, TTBK2, KIAA0753, GCNT1, DDX6, ITGB3BP, DCAKD, DPY30, HSH2D, NEK8, SSBP1, RIPOR2, CYSTM1, DEPDC1B, SEC23A, TSHZ1, ZNF814, TTC6, ZNF318, NAIP, GALT, GRHL1, KDM5A, SEPTIN1, PFKP, ALG11, GNAS, SLC36A4, DGKD, THOC7, PALB2, RPL14, NFE2L2, ZNF71, CHID1, JMY, COPB1, DLG5, ZNF813, EDC3, AMZ2, SLC17A5, ARB2A, TAPBP, NEBL, GPSM2, KLF15, CCNL1, UQCC2, IKZF5, GFPT1, OBSCN, PPL, HDAC5, NSMCE1, RSRP1, HMMR, VPS13B, CNNM2, SNW1, HOOK1, ST7, UPF3B, PSIP1, WASF2, GPI, TIMM10B, HUS1, CSNK1G2, DEPTOR, RNF20, RPLP1, GSN, GABPB2, TAF1, GGT1, LRP6, ELOVL6, PKIG, ZNF212, TOMM20, AHCY, IGBP1, CHFR, UGGT2, HECTD1, ZNF250, GDF11, UBFD1, ZMIZ2, KCTD18, DHTKD1, RPS8, SIL1, SOX13, NRSN2, CUEDC1, SLC30A9, CNTROB, METTL4, ZNF773, PTPDC1, RAB31, KIF5B, EVC, RHOBTB3, HDGFL3, NMRAL1, EFNA5, MAST3, PIF1, SCD5, LRRC42, ARSA, CAMK2D, SMUG1, BUB1B, CD59, AP3B1, TATDN1, TOPBP1, MAML3, RPGRIP1L, TTC5, TFB1M, HOXC4, MAP3K8, PWWP2A, CHLSN, BMERB1, CLK2, OVOL2, STRIP1, SENP1, GDF15, DAAM1, PDE4D, ATG10, HPS4, EPB41L1, NDUFS4, PEX11A, KRABD4, DELE1, SRD5A3, TTC14, RPL4, PYCR1, CREB1, IDUA, AARS1, TRIM62, TCEANC2, DMAC1, RAB3GAP1, LDHA, KIF4A, RABL3, ZNF445, ZNF33A, RNF125, CCDC110, ECE1, KLK2, BBS2, KLF13, ATP6V1D, CLDN12, EFHC1, PRPF40B, HOOK2, ZNF160, TECR, TYRO3, XPA, GPATCH2L, NUDT21, HSPG2, KATNBL1, AIMP1, NIPAL1, SLC7A6OS, ATXN10, ZNF586, TMEM25, KDM4A, SP100, TTC23, KIF9, HERPUD2, PIERCE2, SYTL4, FLOT1, GALK2, PPP1R3B, RCN1, LRP8, WDR72, ZNF765, SLC38A6, RYK, ARAP1, LRTOMT, C21orf58, EPB41L5, ZNF609, AIG1, CCDC88A, ACAT2, CTNND1, USP46, KNTC1, FBXW9, TRPS1, ASTN2, TBCK, GPBP1, TIMM9, MICAL2, SMARCC2, NREP, RSRC2, PBRM1, MTREX, IMPDH2, MDM4, CIT, EIF2S2, PRR11, GSTT1, GDAP1, TAF6, ADAR, AAMDC, ZNF692, COX11, SNX24, ZNF766, ZNF704, TIMELESS, SNRPA, ERMP1, RMND1, CTIF, MLF1, TMEM184C, POLR3H, TESC, CLEC16A, CCNY, TCTN1, NHLRC3, DHRS3, LPP, RALGAPA1, ALG6, TAF10, USP25, MYSM1, FANCI, DMAC2L, WTAP, PEX5, KLC1, MAGI2, DRG1, THOC2, CLYBL, CLDN4, PGK1, PHF20, HLTF, SEC13, CDK12, NADSYN1, DARS2, BLTP3A, TRMT10B, SCNN1A, PCGF2, DDX11, DGKH, IFT25, ZNF865, ING5, HMG20A, RBFOX2, RSF1, RPL31, SMC2, ACOX3, CLBA1, STEAP2, ARHGAP44, QTGAL, ARMC9, DNAH14, MBTPS2, TPT1, ZSCAN2, NCK2, TFPI, HECTD4, RPL34, KDM4C, RCAN3, LHPP, SBF2, SKP2, SYNE2, KIF14, ARHGEF9, PLCD1, GNL3, SLC38A10, TNIP2, IFT74, TULP3, VPS13D, GOLT1A, CIZ1, LMBR1, ACAD9, ZG16B, TERT, ENTPD4, STAM, MROH1, TRIM65, SLC38A2, ELF2, RRAS2, ZSWIM7, RPL6, PTAR1, C2CD5, NECAB3, SMYD4, RTTN, SP4, SPTLC2, GRAMD1A, STAU2, ALDH2, TARS2, GLCE, TK2, PIAS2, ABHD17C, SMG7, STRN, AP4M1, BCL6, MOSPD2, CEP170, TROAP, CCNL2, ASH1L, SPTBN2, TAP2, NET1, GLB1, POLR3GL, TAF4, CCDC125, DNAAF4, ADAM22, SLC35G1, ADNP2, CCP110, NCOR2, DIS3L, NSL1, RPLP0, MRTFA, STYXL1, VDR, RGS10, EIF2D, NDRG1, MAGOHB, SMAP2, BET1, CREBRF, HPF1, USP42, RPS6, ERBB3, FOXO3, SRSF11, GNPTAB, SLC43A1, RFC3, DDX55, SORBS3, BIN3, BCAS4, PTPN18, ASPH, PIGX, GPC4, KLF9, RHOF, GMIP, SNAPC3, SIAH2, DDC, DHX8, ZNF273, CEP152, PSMG2, NAV1, TCEAL8, PMVK, NUDT2, TMEM120B, DIXDC1, PARP16, PKIB, CYP2R1, CENPP, ZNF627, C12orf76, NR4A1, PEX11G, FBXW7, PAWR, CADM4, RBM41, FAM149B1, MMUT, MLXIPL, MAPK8IP3, AEBP2, USP49, POMT2, PGAM1, GPR155, ARL6IP5, PABPC1L, BTF3, MARVELD3, MSH3, SDHD, RMP64, ZFYVE21, TMEM41B, CDK5RAP2, ZFYVE28, GNPDA2, IFT52, LZTFL1, CDCA4, CUL4A, BAG4, CUEDC2, SLC35F5, ZNF276, DOCK5, SOCS6, XRRA1, CPSF1, NDUFAF7, GDPD1, CFAP69, PTPN4, CTBP1, WASL, TNFRSF11A, ADAT2, TAF9, BCL7A, SPIRE2, LRRCC1, PLCB4, INSIG2, PACS2, DNASE1, SIRAL2, ZNF138, EIF2S3, CDC26, CHEK1, FAM47E, C1orf50, EEFSEC, NAPEPLD, RCL1, CUL9, ICE1, EGFR, RHOT1, ANKRD16, PTMA, BCAS2, RPL12, CFAP70, SLC22A23, RAPH1, SNAP23, ZNF286A, TMEM258, PDK1, SH3BP1, ABHD14B, MECR, ALPK1, TYW2, PDIA5, RIF1, SVIP, LRFN3, R3HDM2, ARK2C, RNF121, NCOA3, RPL3, GLG1, NUF2, SOD2, VPS51, POMZP3, CDC73, OTUB1, DPH6, CRTC1, CPNE3, NPHP3, POLL, TRAPPC11, RNPEP, ACBD6, UQCC6, KCTD7, RAB2B, TMEM44, CXorf38, GPR137B, ZFAND1, USP12, FTH1, NDUFS6, OSCP1, ILRUN, EIF3F, RBMX2, SERPINB6, LIG1, RPS13, SLC25A29, CABIN1, ERCC2, RAB11FIP3, TYSND1, PATJ, CRISPLD2, HSP90B1, PGM1, CCDC149, TTC12, PTPN23, PIH1D1, HP1BP3, RSPH3, PLA2G6, CBX4, ERI2, EIF2AK2, ATP5MC2, SFPQ, TRIM66, LARP7, NIF3L1, WDR31, MARK4, KCNAB2, AGO1, SLC4A2, MMP16, JDP2, SOX4, SMARCD1, PFKL, ACLY, DRC4, HDAC8, PRKD2, MRPS14, EIF3D, IQGAP3, COL18A1, METTL22, CDC42EP4, TCEAL9, SP1, CARHSP1, FNIP2, RNF24, ALDH3B2, CAMLG, ZNF165, N4BP2L2, TGIF1, SUSD6, SMKR1, OXCT1, SLC7A5, DSP, DCAF16, CSTF1, RAB4A, ANO10, ARHGAP29, KMT2E, KTN1, ZNF451, SNAPC4, LMBRD1, ZBTB3, TUBGCP4, STX17, PTPN6, SCAMP4, FAF1, TXNDC15, PACRGL, PNISR, MORC4, NMT2, HIP1R, ANKRD12, NSMCE4A, AP2B1, SLC39A4, MIS18A, TNFRSF10D, MBIP, OGFOD3, USP40, MAGED1, SHPRH, LYPLAL1, PPP3CB, BNIP3L, KIF11, SPDL1, TRAPPC9, EIF2B1, USP4, RIMS1, VCF1, ZNF775, TTC19, UBOX5, RPSA2, LITAF, PTPRU, LMLN, KIF20B, KIF1B, ENTPD6, RAD54L2, SLCO4A1, METTL21A, RBCK1, SDHC, STRADB, MXI1, ERCC1, METTL25B, SMYD3, CLCN4, RAD54L, NBR1, CENPA, NEO1, P4HTM, PEBP4, RNF13, C5orf15, NR2C2, KPNA5, CFAP97, VRK3, IGF2R, SECISBP2L, EIF4E3, SFI1, NFU1, SLC37A3, PYGL, TMC6, RINL, YTHDC1, CCNG2, RPL22, DCTN6, MZT2A, MAPRE1, APP, NARF, NCKIPSD, NUP88, AGO3, LRRC56, EXO1, RUSF1, ENO1, GPALPP1, RAB26, DPH7, SLC25A17, COIL, DEF6, PARL, ITPR3, TMEM181, CCNI, VEGFA, TUBGCP3, ESCO1, DEAF1, BAZ2A, ENTREP3, ARNT, EIF4EBP1, DYNC1I2, TRAP1, CEPT1, EVL, FBXO25, MAST2, CLIC4, MTFR1, SLC19A2, SAV1, ASXL2, TBC1D32, NCBP3, DTL, THAP8, RASA1, MAML1, GSTK1, MGST2, BLVRA, SNX14, NPDC1, METTL15, DYM, RAB29, ZBTB1, RBPMS, PLA2G12A, NSRP1, GLYATL2, AKNA, SLC2A12, FGGY, RNF149, FARP2, GOLM1, ATXN3, CENPF, CWF19L1, NUCB2, SMAD2, ST3GAL4, PRRC1, SNX25, GK5, GLA, TRIM14, CEP57, BNIP3, SPON2, ZNF525, LNPEP, ATP2C2, ZBED4, ARRB2, INSR, GXYLT1, SNX8, GK, COG5, PFN2, HSD11B2, ERMARD, TTC17, BCHE, PHPT1, DCAF10, SSRP1, TRPM4, AK2, SUCLA2, FIS1, TCEAL3, TEX2, AGAP1, TEAD4, ATP11B, MCPH1, RICTOR, BRD9, NIT2, EIF2AK1, SPAG16, IFT54, AGO4, CEP128, CTDSP1, LRP12, ZBTB6, CCNB2, TBC1D22B, CHD3, ELMOD3, ATP2C1, AURKB, ARPC5, IFT38, MPZL3, FKBP8, ZFHX2, DHX32, TMEM94, TMF1, ACP3, SNRPD3, ECT2, GUSB, MNS1, ASAH2B, NDRG2, RPL27, CCNB1IP1, MRE11, HMGN1, EPC2, SLC25A40, AUH, RNF41, PI4KB, C2CD3, DENND2B, TMEM175, ZNF83, SPATA7, DECR1, TMEM223, PDK3, LYRM4, SLC16A10, SNAPC1, PXDN, OXNAD1, FKBP3, HMGXB4, SNUPN, INTS3, TMEM187, VPS52, SPC25, MAPKAPK3, DENND1A, SEC63, PURA, CASKIN1, NUP35, SLC39A8, COMMD10, CHMP2A, NDUFS5, SPDEF, SLU7, SYTL1, ZBTB44, TMEM59, ZNF35, XYLB, STAU1, D2HGDH, ITCH, NUMA1, ECI1, WDR41, RBM33, SAMD11, PTPRA, ZNF362, WDR73, BRI3, COMMD1, EIF3E, SMG1, TECPR2, VOPP1, ANGEL1, SLC31A1, SCAF8, SMO, GEN1, BPNT2, USP3, POC1B, FOXA1, SAMD13, CCNH, NELFB, CRTAP, EGLN3, RPL5, TNIP1, SKAP2, TASOR, POLR1C, PTCD2, SPG21, FAM185A, RPS6KA2, SLC25A26, SRRM2, ACVR2B, MARCHF9, IWS1, DESI1, TCFL5, RNF123, AR, VPS13C, TP73, RAB20, ERAP1, NSD2, SEC22A, MAP3K20, STK4, ARHGAP26

Column: NIHMS2052781-supplement-6.xlsx-LNCaP_Intron_1011_QII_genes-LNCaP_Intronic_QII_genes
Genes (998): MBNL3, AGAP4, MUC20, LATS2, ST3GAL2, RIPK4, NDUFC1, EIF2B3, TMEM147, SEC31A, TMEM50A, MMACHC, E2F3, ZNF747, GRHPR, STAT1, C6orf89, DCTN5, UBE2S, IKBIP, WWP1, DDX56, ZNF75D, CARM1, TMEM43, ILF3, PPCDC, TGFBRAP1, WBP11, NMT1, CIAO1, CKAP2, ERLIN1, ZNF622, DYNC1H1, BTD, CAPRIN2, ZBTB7A, FBXW2, RMC1, HSPB8, HIBCH, ZNF263, PLEC, HIF1AN, TRPM7, ZNF432, MEGF9, TXNDC16, NAT9, WDR4, HCFC2, PPP2R5C, ZNF529, ABCF1, MED31, RMDN3, KIF24, TAB1, MED1, PWP2, GFOD1, LRSAM1, FNBP1L, CDC42BPB, GPATCH4, MYO18A, MPP2, MRPL33, PODXL2, PIGH, ELP5, PCNT, NFATC2IP, MRPS22, PES1, ZNF44, DUS3L, NOP56, GAMT, XPNPEP3, EDF1, KIF1C, FBXO42, MPZL2, RHBDD3, ZNF195, ACAP3, IL13RA1, LAMP1, TSC22D2, NFE2L1, PSPH, ATOX1, INKA2, PABPC1, AKT1S1, DYRK1B, PCYT1A, ESCO2, UBN1, AGAP6, ELP4, TFRC, HERPUD1, CRK, IPO8, MRPL47, GOLGA1, DDX49, CC2D1A, VRK2, TTC33, IQCN, TMEM201, ZMYM4, NAGA, PLIN3, PLEKHH3, SMARCB1, RUNDC1, SEC61A2, R3HCC1, TOP3B, HSD17B4, POC5, UBR4, SNAPC5, EEF1D, TRMT1, EXOSC1, LPIN1, SYMPK, CDNF, PSD3, VPS26B, BMPR1B, RPGR, SMURF1, PPFIA1, RIDA, MARCHF2, MTRFR, PRKAG1, ATP6V1E2, XPO4, TMEM11, SEZ6L2, LRRC59, PCNX4, VAMP3, BLM, CCSER2, IQSEC1, TMEM140, LEPROTL1, MMAA, DLGAP4, NRDC, RGS3, ABCF2, PDHX, EEA1, ZNG1E, MYO5A, KCTD21, HLCS, ZNF322, HAGH, ADAT1, TRMT44, SNX7, TRAPPC10, CBL, ZNF789, CERT1, SLF1, RHBDD2, SDF2, PLBD2, POLG2, PEMT, PI4K2A, ZNG1F, TNRC6C, FBXW11, DCAF13, PNO1, ANKRD52, PDPK1, AGFG2, C5orf34, ZNF714, COG8, IMPDH1, RRP36, KLHL36, TRIM4, IFNAR1, CEP120, SSR3, NCAPD2, ZNF431, MED14, MLH1, EIF2B4, LSG1, ERP44, NUP188, COQ8B, ZNRF3, SNRNP200, ATG4D, TDP1, ARL5A, BOLA3, CCNF, ASH2L, SUCLG1, WDR36, ERI1, EXTL3, BECN1, VPS50, TIMM50, TAX1BP1, BUD23, FIP1L1, PLEKHG3, MEGF8, DCUN1D5, BRAT1, ZNF589, MRPS25, NDRG3, ZRSR2, ATP5MG, INO80, CALD1, YAF2, MTERF1, FBXO31, PRPF40A, UBAC1, COX14, POLR3B, TBC1D2, SCAP, TOM1, BLMH, MED29, ARRB1, ABHD18, TPP2, WHR1, CLCN7, ROCK2, DLD, DNAJB12, STK39, ACTR1A, TPD52L2, NCAPD3, PLPP5, ZCCHC7, COX19, FYTTD1, SIN3A, TPRN, SCAMP2, CCDC137, EDEM2, MCM4, MAN1A2, PPIA, ZHX3, RPL37A, CARD8, FBRSL1, ATP9A, ZC3H3, ATG12, RAB2A, ZBTB35, CCDC92, NABP2, ZNF473, ATPAF1, THAP4, CDV3, JPH1, PHF8, CACUL1, JKAMP, CDKL3, NGDN, TRMT13, CSNK1A1, PBX3, CSPP1, PPP3CC, L3MBTL2, DHFR2, CEP63, OBI1, THEM6, CDC37, ALPK3, B3GAT3, AGAP3, APBB2, P3H1, NDUFB2, SPHK2, POC1A, TMBIM6, LIAS, C1orf116, PIK3R2, MAP2K7, NOMO1, MAPDA, RPL35, TEFM, NMD3, MRPS9, CWC22, ADPRHL1, PCCB, HS1BP3, PFDN4, NUDCD3, NDUFA10, ARHGAP39, TRPM2, BZW2, ZFAT, ARSK, SEC11A, CEP55, RPS27L, GPATCH1, GPR137, CENPN, SETD1B, OIP5, SKA3, PACSIN2, DSC2, TXNRD2, FAM133B, GART, ATP23, CAPN15, METTL9, DCTN4, PPP5C, ELP6, CRELD1, DHCR7, ST3GAL3, ELMO2, SYNE4, RNF122, SLIRP, PHLDB3, BAIAP2, CLTCL1, PRPF39, TXLNA, CCDC32, RPS19, MRPS28, ZNF28, CDK5RAP1, ZBTB24, COPS4, GIGYF2, PELP1, GSTCD, AAMP, ARRDC1, MPRIP, HMGB1, PPP1CA, FTSJ1, CHMP4B, CCDC43, COX5A, CIAO3, CNPY3, C1orf159, EIF2B5, RPP30, POLR2E, PTPRG, SBNO2, PGM2, ZNF721, GPR143, CMTM6, BAX, FXN, RPS6KL1, STAG1, PRKCA, DCP1B, MTHFD1L, SLAIN2, TUBGCP2, FAN1, CWC25, AIFM1, SLC35E3, SNURF, ARHGEF7, AGTRAP, POLH, GTF2F1, ARHGAP27, ZFYVE26, VPS16, STYX, PIAS1, AIMP2, TBC1D1, AP1S3, MIMS1, LIN52, RALBP1, DIS3L2, WARS2, C1orf52, PCBP2, ORC1, RPL27A, AAR2, RBPJ, CLPP, POLE, SDAD1, SATB2, ZBTB5, CDK11B, ERRFI1, SPOUT1, TMED3, SRFBP1, RAB11FIP5, ERP29, SLC19A1, NMNAT2, PTDSS2, SRCAP, ZC3H15, H2AZ2, DDX54, PPFIA3, STK11, CREBL2, COX16, PPP1R12C, ATF3, DZIP3, ZNF350, SLC25A46, STARD10, ZNF577, NAT10, ZFTRAF1, PSMD14, PYM1, PTPRM, RAPGEFL1, SLC25A10, MATR3, COQ8A, UNC45A, POFUT1, POP5, ZNF595, PUM3, HS6ST1, NEDD4, LYAR, RPS6KC1, EXOSC10, HNRNPL, GEMIN5, STK35, PLEKHM2, BIN1, UBTF, AGPAT5, USP8, XXYLT1, SHLD1, MUS81, ZFHX3, UQCRC1, PTCH1, ANP32A, MVD, CYCS, GCN1, CEP76, LACTB, STT3B, HIGD1A, PRKAR1A, B4GALT2, MKLN1, UTP23, FOXN3, ZNF100, NDUFV1, FGD4, MTCL1, FNTA, ZNF43, ACAD10, RPL26L1, YAE1, PER2, NDUFB7, MRPL11, HDHD3, ZNF675, CDCA5, NOMO3, NCOA4, PDE4DIP, PPRC1, IMP4, CHMP1A, LCP1, CPSF4, ZDHHC3, DIPK2A, PI4K2B, SPINDOC, PSMD7, ETAA1, VAMP7, ZNF583, PTGFR, LDLR, EIF4E2, CLTA, GRHL2, BIRC5, ADSL, ZNF385B, EEF1AKMT1, RECQL5, NPM1, ASPHD1, ZFP82, QSOX2, EED, H2BC15, ZNF613, SEC22C, RHBDD1, PRDM2, SLC38A7, C9orf85, ARMC6, SLC27A4, INCENP, MED17, SF3A2, UBIAD1, ZBTB10, PRRG4, ELMOD2, ACOT7, H2BC5, ZNG1A, DNAJC21, USP47, SIVA1, ACTN1, FAM177A1, RPL38, ZNF638, POMGNT2, CA5B, STAG2, ZNF706, MLLT3, RIGI, BTAF1, FXR2, AAK1, NPC1, DHRS4L2, PCNX2, STX5, ATE1, DPP9, NOL3, SPEN, DGCR8, ARID5B, ZDHHC24, HSP90AB1, ZNF621, ZFPM1, ICA1L, PTTG1IP, MPV17, TKT, RECQL, RPF1, PRKCD, MITF, NOL7, HNF1B, SFMBT1, TMED2, NDUFV3, KICS2, POLR2F, GPHN, PRDM15, SPG7, SSH2, PBLD, TDRD3, GTF3C5, ABHD5, COPS6, PRICKLE3, BTBD7, STAM2, KEAP1, KIN, NLE1, MTG2, ZNF682, C3orf38, DNAJC9, AGAP5, SLC39A10, SESN2, ITPA, NACC2, HDDC2, SGTA, MSTO1, SEC11C, ZMAT3, NIFK, ASRGL1, RCAN1, TPX2, ITPKB, MYL6, GOLGB1, GIT1, PPP2R3C, MFAP3, PTGR1, MRPL37, ABCA7, TMEM33, UQCR11, RARS2, MRPS5, MIX23, SLC39A1, GRK3, UGGT1, MYPOP, INPP4B, APBA3, CSNK1G3, TRNAU1AP, HADHA, BRD3, TRIM27, MCCC2, FRY, CC2D1B, SIN3B, LRRC41, UQCC5, SCAF11, CMTM7, AIRIM, SMNDC1, OSBPL2, OGFR, AHCYL2, RALA, RPLP2, NDUFA12, RTF1, SP2, CASK, ARFGEF1, BCAP31, MCTP2, SUPV3L1, GANAB, PSMB2, CDKN2C, SAP130, MKNK1, ZNF823, IMPA2, IL6ST, LSM7, MTDH, PARP10, MRPS18C, MIGA2, NDUFS3, CCDC97, ZNF585B, PRDM4, GTF3C1, HMBS, CCDC90B, BANP, DNASE1L1, SH3GL1, STK32C, DDX27, SELENOO, SLC22A5, TIMM29, WDR47, TRIR, ZNF837, SLF2, DAGLB, SHCBP1, LTO1, TRAPPC6A, ZSWIM8, ZNF652, DICER1, AKT2, CLPB, TRIM25, GABPB1, CCDC138, TRIM3, RPN1, AOPEP, TIMM8A, UROS, KAT2B, ESYT1, HIPK2, SRSF3, ITPRID2, HDGFL2, DAPK3, MAX, PHC2, C2CD2L, PAK1IP1, GNB1L, PIGU, ANKRD13D, LARP4B, BRD8, MAN2A1, VPS35, DPF2, FCGBP, GTSE1, FOXK1, AKAP8L, HNRNPAB, UBE3B, FAM174A, AEN, CYREN, MZT2B, HEATR5B, ST13, TNFRSF1A, MON1A, SON, GABRB3, C1D, VARS1, ENDOD1, NBEAL1, EPN1, AP1B1, LNX2, TTF2, NEK11, RAB3B, ACOT9, CLN5, PEX6, NGLY1, EPS8, CCNYL1, NAA16, BAG2, VAMP8, TRMO, SQLE, WDR89, POLM, YARS2, TNPO2, MAP9, RCC1L, ATG4C, UXS1, FHIP2A, UBE2J1, RBMX, NLRX1, EP400, FAM222A, ZDHHC11, IL10RB, VDAC2, NFIB, INTS11, BLCAP, PSMB5, PITRM1, GBA2, SHOC2, INTS1, RUMY2, MYCBP2, STPG1, WWP2, KAZN, PAG1, BRD4, CDK11A, C1GALT1, RPP38, TOP1, SMARCAL1, TCOF1, RALGAPB, USP15, SLC3A2, BRCC3, IFFO2, DDIAS, SNX13, WDR62, KCTD2, CTPS1, SLC9A7, MTIF2, INIP, DST, DDI2, DDR2, COL5A2, ZNHIT1, PPIE, C2orf69, LZIC, TASP1, PDCD11, MAP3K11, COPG2, SAMM50, SLC45A4, IQCE, TRAF2, MAPRE3, MRPS30, ZNF800, NOPCHAP1, IMMP2L, ABTB2, RNF150, KCNMA1, COQ4, NRBF2, UQCC3, RFT1, GRK4, MSL2, RANBP2, DCLRE1C, TBC1D12, ZNF91, BCL2L13, SMTN, U2SURP, SENP2, EPS15L1, ARHGEF2, BMP1, ALG1, VPS11, BET1L, ACAA1, ERH, MUTYH, KIF22, HSPBP1, MICALL2, STT3A, SCAMP3, CNTNAP2, HERC2, EML5, ZNF142, VBP1, FARSB, PPCS, PRSS23, MOSMO, ACTB, ZNF107, CHAF1B, CNOT7, ANKRD54, FAM107B, CDKN3, RTN4IP1, MAD1L1, DPYSL2, CD276, PNKD, CHTF8, POLDIP3, AMBRA1, MCU, SLC35D4, ZNF229, CTU1, POLI, OSBP, THADA, RDX, SNRPF, MTERF4, NDUFB9, MFSD11, PRKCZ, AGRN, CHMP6, RALY, MFSD1, SCYL1, SPINT1, LPAR3, PCTP, SAR1B, TERF2IP, ACVR1, URI1, HMCES, SNRNP48, TOR1B, MPHOSPH9, DHFR, HELLS, RAB11A, NOMO2, CAPRIN1, SEC14L1, CMSS1, SLC27A5, ZNF101, XPC, NBAS, PSMA2, ZNF561, EPHA6, TNRC6B, ZNF48, SMIM12, NUP214, PCBD1, DNAJC8, RARS1, TLN1, SSU72, ZNF441, SSR1, ASPSCR1, KIDINS220, IFT57, DCUN1D1, EVPL, SGTB, LIN54
